Gene lists read by software from the paper's tables and supplementary files (Rummagene). Names were converted to human gene symbols, whatever the organism studied; row order is not kept.

Genes (27): ATRX, BAP1, BRAF, BRCA1, BRCA2, EGLN1, FH, GDNF, GNAS, HRAS, IDH1, KIF1B, KMT2D, KRAS, MAX, MDH2, MEN1, NF1, RET, SDHA, SDHAF2, SDHB, SDHC, SDHD, TMEM127, TP53, VHL
Column: oncotarget-08-25756.nxml--Gene
Caption: of the mechanisms by which mutations in these genes may lead to oncogenesis (Table **1**)  Summary of genes with mutations related to pheochromocytoma/paraganglioma formationsomaticVHLSDHASDHBSDHCSDHDSDHAF2FHPHD2HIF2αIDH1MDH2RETNF1TMEM127MAXKIF1BMEN1GDNFHRASKRASGNASTP53p16BAP1ATRXKMT2DBRAFBRCA1BRCA2

Paper: PMC5421967
